Paper: PMC8798968
Gene lists read by software from the paper's tables and supplementary files (Rummagene). Names were converted to human gene symbols, whatever the organism studied; row order is not kept.

Column: tcr-10-02-694.nxml--Gene_ID
Caption: ****  The top 10 DEGs in the blue moduleIPCEF1TFCP2L1PLA2R1SLC4A4DGKISLC26A7KITSMOC2MATN2SLC26A4
Genes (10): COL1A1, PDLIM4, KRT19, POSTN, LCN2, ITGB4, PDZK1IP1, SLPI, GDF15, KCNN4

Column: tcr-10-02-694.nxml--Gene
Caption: ****  The top 10 DEGs in the blue moduleIPCEF1TFCP2L1PLA2R1SLC4A4DGKISLC26A7KITSMOC2MATN2SLC26A4
Genes (10): MATN2, SMOC2, SLC26A7, TFCP2L1, SLC4A4, SLC26A4, KIT, DGKI, IPCEF1, PLA2R1
